Paper: PMC12721125 (part 3 of 164)
Source: Rummagene, which extracts columns of genes from supplementary tables. Genes are given as human symbols even where the study used another organism, and not in the table's order.

Column: peerj-13-20467-s006.xlsx-c5_go_v2023_2_Hs_symbols-Unnamed_43
Genes (2475): TKT, CAV3, ZPR1, SUFU, CLCNKA, RAB23, RNF20, CCDC85B, RNF41, CYC1, PGAM2, ERN1, CYP2J2, BAG1, MYRIP, IP6K1, CST3, GPAM, G3BP1, PPARG, CRISP3, FOXM1, RAC1, PLXNB3, SLC38A7, PRMT1, DRC9, NDN, FBXW8, COL1A1, ARL2, SCNN1A, SH2B2, UPP2, TYMP, ATG3, SLC6A15, EIF3D, CD14, CTSZ, RHO, RBBP8, SETD3, DCDC2, DAG1, RECK, KRTAP6-2, DYNC1LI1, CLIC5, STK39, PTGS2, CPLX3, DEFA3, MAPK15, SLC3A2, KLRC4-KLRK1, PLEC, IL10, SLN, SMO, RORC, THOC1, PANK2, MAGOHB, KRT17, EPB41L5, DAP, AMHR2, RRN3, G0S2, SRGAP2, SPEF2, SNRPD1, GPRC5B, TENT2, FCGR2B, HIPK2, SIRT3, MME, CCL2, CSTF3, HRH4, DZIP3, HEMK2, EGLN3, LZTFL1, TGFB1, SLBP, GUK1, NEU4, PCDH15, CUL7, PPP1R14B, HS3ST3A1, RPS23, TH, SEMA3B, MT2A, PNP, TAF11L13, ARL5C, HEATR3, RECQL, FBXL20, C1GALT1C1, CLEC4C, AK4, KAT2A, ASNS, ANGPT1, APLP1, HPS4, NAIP, CDC42EP5, FBN1, CACNA1B, GSK3B, SSTR3, PTK2, DMP1, GTF3C6, WDR4, VCL, CCL18, CAPRIN1, FOSL2, NOG, PLA2G2C, ERBB2, OR5AR1, KMT5C, RAC3, ATP13A2, CPLANE2, VAPA, NTN1, NAXD, SLC26A8, KAT5, ADH5, PDE6C, ALKBH1, ATG16L1, APEH, UPP1, BCL2, STOML2, IL1A, SEC62, HERPUD1, PAWR, KIF20A, CYP2B6, TFR2, CFAP44, PHLPP2, CSNK1E, DRD3, BMAL1, SNAPIN, OSTN, DNALI1, GSN, SNRPE, TUBA1A, SH2B3, ARF4, RPL23A, SYT4, SCAI, NOP10, GJD3, POT1, DCLK1, GATA6, IFNA4, AKT3, EXOSC9, NEBL, MYO1B, UGT1A3, LRRC32, ARHGAP25, PINK1, ITGA4, CALM1, GRIP1, CHMP2A, IL31RA, MYCN, ADCY4, TUBGCP3, YWHAQ, UCK2, PPP2R5D, AIF1, TIMM44, ATP6V1G2, BIN1, PRAMEF6, SLC16A14, CBARP, EGFL7, S100A8, SPTBN2, ATP2A1, DYRK1A, ALG8, KANSL3, RBM24, MAPK14, GATD1, CYP4F12, OSBPL1A, PITPNC1, DBNL, CGN, IPO5, BCL3, CALHM3, SREBF2, SLC6A9, XIAP, ASCL3, IKBKB, H2BC7, DVL1, SLC10A7, IL13, CARTPT, LHX3, NR1H2, LCK, S100A13, HRH3, CHMP5, GDF2, GREM1, EIF4G3, GATA3, INAVA, MET, RAB5B, GPX8, H2BC15, HTT, DAPL1, RAP2B, FOXA2, KDR, PDGFRA, DISP1, SPRY2, HLA-DRB1, OGT, ARL9, SLC16A8, RNF212, NXT2, CSNK2B, GNAT2, LTK, GNB1, AKAP8, C19orf12, KRT5, CDK11B, SPP1, MYOC, BBS4, REST, SCN5A, VPS4B, TUT4, KCNE2, TBX21, SYT12, TPH2, ARHGAP15, ANTXR1, BHLHE40, METTL1, VDR, CARD9, AMOTL1, SMARCA4, APBB1, CETN1, NMU, RGS7, ANXA2, PCSK9, ATP8B3, FGF20, CLDN5, TRPM4, ILK, CHMP4B, SERPINE2, SOX9, HSF1, DOCK4, CBLL1, UPF3A, GAS6, TRIM39, PAEP, FMO1, KCNT2, FN1, S1PR1, JAK3, TOR1A, HOXB8, RAMP2, PRRX1, GALNT13, SEMA3G, PRKN, SULT1C3, NDUFA12, AKR1D1, DCP2, PLA2G4E, FGF12, ACAT2, ENY2, HOMER1, H2AX, ATP2C1, B4GALT1, EFNB2, ADORA2A, PKP1, PPT1, PARP2, HIF1A, XRN1, KDM2B, KIF4A, PTK2B, RAD50, RAPGEF3, TRIM5, AQP3, ARHGAP1, CD6, DNAJC5, PRG3, CIITA, KDM5B, ARPC2, CAPN3, ACP3, LIMCH1, MAP4, WNT4, SGPL1, APOA1, PKHD1, PARP9, GRB10, GAS2, RBM14, ALG14, NLGN3, ARG1, MAFB, LYPD3, SLC25A12, NCBP1, PYDC1, CREB1, KRAS, PIK3R1, RAPGEF2, GGCX, MEIOB, ID2, PHF20, MYO7A, KDM6B, MAPDA, DDX56, CXXC1, ARF1, KLRF2, CLEC7A, DLC1, CENPV, AP2A1, ARRB2, RAD23A, CYP26B1, PDE3B, ATG12, MOGAT2, CLPX, CASP5, CCDC80, ADRB1, GOLGA3, LARP4B, GATA4, GUCA1B, ITGAM, CFLAR, APOC2, PELI1, ARTN, VSIR, REG3A, GLI3, ALX1, ERH, RAB1A, FKBP1B, PTAFR, POU2F1, PDPN, GLG1, DDX1, HCRTR1, CFAP53, CEACAM6, SUPT16H, PRKCE, CD300A, DOP1A, TMEM98, IL21, INTS6, CCR3, CERT1, PDHA1, SMAD7, MTOR, RDH11, CACNG7, CXCR1, SLC46A2, SMPD3, ERCC3, MED9, CHMP6, ITGB1, FZR1, CTNNBL1, TIFAB, MAP1S, VPS37A, CYP11A1, CATSPERZ, BPI, EXOC8, TAS1R3, BDNF, OCSTAMP, CCNI2, GPER1, JUP, HS6ST1, EPB41L3, H4C12, IL17A, DECR1, ATP6AP2, LY6E, GRAMD1A, SCAF8, DGKQ, FXR2, SLC26A4, L1TD1, FIMP1, UQCRQ, STARD13, LGALS13, ALX4, NOX4, AGER, AKAP9, EDAR, SCN1A, PEX1, WASHC3, P2RX7, PEPD, FKBP8, DEFB124, FSHB, CITED1, FMN1, NR1D1, IL4, ZFPM1, PDCD6, VIP, GSTO1, KCND3, VASH1, FBN2, FLCN, CLASP2, KAT7, ITGA6, DISP3, CEP295NL, ZBTB1, EID2, EPO, TLR4, CIB1, GJC3, LTBR, ATMIN, PRKAA1, GATA1, ATM, NCF1, CXADR, NPY, FERMT2, AKT1, MOS, BPIFB2, MDM2, HLA-F, ARPC5L, CDC5L, PTPRU, SACK1D, JADE2, UBL7, CACNA1G, PLA2G5, CSGALNACT1, IL2, TAFA3, HRG, DCP1A, MAP2K3, IFNB1, SLC35B3, PDLIM5, CD200R1, FGFR4, SHANK2, ARPC4, RETREG2, SUCO, MFSD2A, ARR3, ARMC8, ANKS1B, MGAT4C, EXOSC3, GPAT3, STK3, PFKM, MLPH, GNRH1, CHEK1, SFTPD, GPC4, RPS6KB1, AGAP9, F3, P4HA3, DLG1, MED6, IL4R, SOX4, MSX1, CDK2, LOC102724560, COPS5, WDTC1, NPR2, RHOB, POLR1H, ARAP1, MSTN, CCDC66, STXBP2, PJA2, ANO1, DNAJC30, RAB11A, KLK6, DDX41, ELP3, ECT2, APCDD1, NUFIP1, DUSP7, NFKBIZ, MUTYH, AP1AR, DDAH1, VIL1, KLRK1, RAD21L1, EXOSC2, TP53, CDKN2B, FCRL3, NCOA3, AMBP, ADCY8, MTUS1, PVR, BCR, CNGA2, NDP, RDH13, CDH8, XCL1, ADCYAP1R1, TARDBP, NFKB1, FBXO42, JUND, ACSF3, AP3D1, PDCD1, ABL1, TBXA2R, EXOSC5, PIGO, HYAL2, IZUMO1R, HHIP, DIO1, C1D, CACNA2D1, PCID2, SETX, CALCR, CASP8, NAT8, QARS1, LARGE1, MAD2L2, STAT5B, AMBRA1, ALDH1A1, APCS, HTR2A, SCARB1, EMX2, OPN4, GRID2, HLA-B, CYP2C8, DRD2, ADAMTS18, CCL25, ANXA1, NLRP6, GBA1, B3GAT3, RAC2, GLUL, NDUFA6, FANCM, ATP6V0D1, PALS1, C5AR1, CYP2R1, ZNF346, GOLM1, TRAPPC8, ADGRE5, CRK, MRPL24, PDE4B, ICAM1, ADRA1A, SHLD3, PPP1R9B, MYO19, EGFR, CD81, BUB3, GLB1, MEIS2, NCKAP1L, JMJD8, CRY1, TGFB2, C4A, AHI1, PIGY, SEC22B, RAET1L, CIZ1, KIF1C, SLC5A11, TTYH1, COL3A1, DEFA1B, SLC7A10, PLTP, ANXA11, FLII, PNO1, H3-5, NR0B1, F2RL1, FBF1, TBPL1, KIF13A, BTG2, WARS1, ISG15, HLA-G, RPL10A, CD63, PDCD5, CTH, SNRPN, RSAD2, APLP2, SPATA33, CSNK1G2, CBX8, MRPL16, KRT16, CAD, PDCD10, GBP1, FXYD3, BIRC5, GEN1, MTA2, MYBPC3, ATP6V1F, INA, DEFB1, AKAP6, DTNBP1, ITGB5, FADD, FNDC5, CCL11, SEMA7A, EIF6, DGAT2, PHB1, WDR83OS, CRKL, ASRGL1, HNRNPA1, FLOT1, ADGRL2, HES1, CCNP, HTR1D, CCR2, TMEM129, KCNK1, TAS2R50, RIDA, NFATC3, ENKUR, GLRA1, HTR2B, FKBP2, MVB12A, BNIP3, GDPD2, UACA, TNNI1, H2BC4, KCNJ8, ITGAD, RDM1, APC, LARP1, JAM2, SLC1A3, HAP1, ADAMTS6, IL1B, TPM1, ATP7A, GPCPD1, DCTN6, NAV3, MRPL42, ZNF423, PTCHD1, FXR1, CDH10, MMP2, DCUN1D3, CHRM2, DHFR, SPTB, MRPL46, RAB3A, HLA-A, NCF2, LRP5, ATP6V1C2, APOBEC3G, BMP7, DRAXIN, GABRB1, RRAGC, WNT3A, GPR4, CALHM1, KIF21B, DRD4, METTL21A, CERS3, CD1C, TNFSF14, IL40, STPG1, PLS1, BHLHE41, GIMAP7, PTH2R, LIPA, CDK4, BDH2, GSTM2, CSF1, ARHGEF18, BMP5, BAIAP3, CLDN4, TREM2, KCNJ10, BMF, RPL27, SIRT4, ST6GALNAC4, FRAT2, SFN, RAB6C, PCYT1B, CD207, DAZL, SMARCE1, CTSH, AP4E1, LILRB2, CD2AP, IPO4, GCG, CDC23, APBB2, NAT10, NUDT1, TADA3, SLC38A11, HDGFL2, ALKBH5, CYTH2, PPARA, PRKD1, ENPP7, BCL2L2, TTC39B, KIF14, GABRG1, BBS2, KLHL3, SET, AMACR, CX3CR1, HDGFL3, ANK3, UNC13D, AKR7A2, NEDD4L, CXCL3, AHRR, PPP3R1, FGFBP1, SOCS4, HEXB, AOC1, BAZ1A, MED1, FBXO32, FES, LNPEP, CELF1, ZAP70, TNNC1, FOXB1, PRKRA, PICALM, CHD1, TJP2, IGF2BP1, CEL, CDH1, CCDC50, LATS1, GIP, ADCYAP1, POU3F3, PFN4, BCAR1, CASQ2, P3H4, PURA, SLC24A2, CRY2, BMP6, SIX1, MAP3K7, HTR1A, FGF5, RASSF9, COL11A1, ADIPOQ, MAPK1, IFNL1, TRIAP1, G6PC1, GRXCR2, EDN3, USP25, RC3H1, CCN1, SREBF1, SIRT2, PID1, ALDOA, ATP12A, TMEM33, CDKN1C, ATP1B3, CLEC4G, PLEK, CETN2, ENPP1, CACNG5, MEIS1, GSK3A, GRAMD1B, CXCL12, AGRN, P2RY6, TANK, NAA50, CTSK, C5AR2, DOCK8, PAX8, CARD14, GDF3, RNASEL, CLTB, ICA1, ATXN1, CD46, GAB1, PLPP4, SIRT5, LGALS9, NR0B2, CHMP3, SLC25A4, ATP2A3, CCNE1, TSSK1B, CRYZ, CLN6, DHRS11, GALP, KCNG1, EREG, HLA-E, CACNB2, SUV39H2, COL9A3, TAF8, ATPSCKMT, ASCL2, CYP26A1, NOS1, CES1, BEX4, COL13A1, PSMB4, AR, FEZF2, TIMP1, GBF1, AGO2, AVPR1A, NDFIP1, CASP3, STYX, ATP6V1H, ARHGEF15, CSF3, MAP3K14, UCHL5, HFE, OPN3, KCNH6, GIT1, BMX, DCC, CDH6, JAK1, ATF2, SYT10, KCNA5, DLST, RAB11FIP3, DPEP3, FAM110C, ACER1, USH1C, ACADS, CDA, CAV2, BTG3, CAAP1, CTDP1, BUB1, CFAP43, EIF4G1, PFN2, CEBPG, FCN1, CADPS, TAL1, PAXIP1, TMEM39A, MYH9, NLGN1, AGO1, CDKN1A, ANKRD23, DSG2, USP19, CA3, CEBPB, PHF6, MAP2K1, IL33, CTSC, NAA20, ACOX3, CDC42, SIRT1, ATP6V1B2, VPS4A, IGF1R, CDC42EP4, PKP3, PRKG2, FLNA, GSTT4, AMPD3, MYL9, AKR1B1, TAF1L, AP3S1, CEMIP, NDUFV2, CD177, MID1, TNFSF4, DAB2, CNP, HEY1, FGF2, ALDOC, ARL1, UBE2W, TEK, EXOC7, ADRA2B, SHISA7, DDX42, COL11A2, NUDT7, FAM20C, PIWIL2, PMEL, CALY, STIMATE, CDK6, BSN, ART3, CACNA1I, SLC1A5, FZD5, HACL2, RERGL, NRP1, EFL1, NECAB2, CLYBL, ALDH3A1, RGMA, APH1A, STC1, PTH1R, LAT2, KDM4C, STAT6, KCNB1, HAS2, HLA-DRB4, SENP1, PPP1CC, CLSTN1, CHSY1, RTN4, BCL2L13, PLSCR4, IFNAR2, SMG6, BCL2L1, RACK1, RPL24, TRAM1, CDK5R2, MBD2, PGLYRP1, UBTF, CCL5, SLC22A2, PLD3, CDC42SE1, ACBD7, SLMAP, RNASEK, CENPN, MBTPS1, TGM1, UAP1L1, CYP19A1, INS, ALK, GCLC, PEX7, FGG, GALR2, FGF1, RAN, NLE1, GSR, PHIP, TRAF1, GRIK5, C5, ZC4H2, DCST1, SNX3, ACSM1, TULP3, ATOH1, DAXX, BMP4, EIF4A3, SMC2, ALS2, CDC27, RHOC, ATP1A3, ABCD3, GCC1, ALDH1L2, CASP4, SYT13, OPN1MW3, BRD2, MAP3K13, APOA4, MRPL17, BTBD8, XK, CTNNA2, FGF23, ARVCF, SRF, ERBB4, TACR1, DNASE2B, ATOX1, PITPNM1, CC2D1A, DPY30, SLC9A4, DEFB4A, TTBK1, TRIM11, CLDN7, PECR, LGALS3, H2BC11, CASP1, DDAH2, TWSG1, EPHB2, STARD3, LGR5, EPHA7, NSUN2, F2, POLR2J, NOTCH1, HEATR9, NKX2-2, MMP28, ANAPC2, MMP14, JSRP1, THBS4, CXCR5, ALOX5AP, CRB2, EPGN, TTN, RPL3L, BLVRB, ARF6, CDC42EP3, HYOU1, CACNA1C, CFTR, HYAL1, PPP1R3B, SLIT2, KCNE5, PRDM9, GALNT14, CCN6, LYN, BCL10, ATP6V0A4, GAS2L2, NUDT11, RALA, USH2A, ACOT7, ZDHHC6, FRAS1, ACSM2A, FGB, CUL3, PTGES3, ADAMTS9, RBPJ, INPP5K, CD19, MMD2, CALR, KDM7A, SEMA4A, CFAP263, LBX1, DNAJA1, SHMT2, COX5A, MRNIP, PTX3, FHIT, ARHGEF2, L3MBTL3, COX6B1, SOX10, EHMT2, AVP, COQ9, SLITRK2, LTF, DUSP22, PCGF2, AIRE, CLU, HECTD1, MAPRE1, ATP8B2, TCTA, RC3H2, GNB3, CCND1, PRICKLE1, SFRP2, CITED2, RSPH4A, SUN1, CDC50B, HNF1A, GIGYF2, SLC25A6, HIP1R, TBC1D24, NPHS1, RAMP3, CNOT6L, MACROH2A1, CRLS1, RNF8, BCL7A, GDF7, PTCH1, MED14, POLL, SORL1, TSC2, ASIC4, ASCC3, FOXP1, FOXI3, ADO, AGTR1, NSD2, AIG1, FSTL4, JHY, OSR2, ACSL6, ACSL4, NPAS2, SEC61G, TRIM37, PPP4R2, STK4, CNGA3, GAL3ST2, PRDM14, ZBTB7B, PARN, CGNL1, CTDNEP1, BOD1, POLR1F, TICRR, CYB561A3, CALCRL, PABPC1, ITGA5, FXYD1, NDUFB2, PKDCC, MYOZ1, HGS, B3GALT2, NLRP1, DDX4, PLG, NR5A1, WASHC1, PIKFYVE, CCL19, FGF10, PLAUR, FZD6, PIAS4, TRAP1, CHD4, BTN3A3, SPAST, BRAT1, FBXO22, CCAR2, RFC3, GCNT4, AURKAIP1, MYOZ2, BMPER, DSEL, LRRTM3, FLT1, HMGCLL1, OBP2A, KCNQ1, NRP2, KMO, DBN1, CRTAM, ERICH3, SLC5A9, AKR1C3, TWIST1, HJV, HTR1B, CLIC2, ASAP3, WRN, PNKP, KLHL40, PTGDS, MDC1, RNF180, LARS1, PIGH, IL36RN, ATP2C2, KCNC1, MEF2A, ATP2B4, PARVA, ITGA2, SOX13, PRRC1, CCT8, DISC1, ATP6V1G3, CLEC4D, ARFGEF2, CARMIL3, CLEC14A, APP, GRIK2, EMC10, SPATA24, NPNT, GABRA4, PRDX3, YKT6, BRMS1L, SIRT6, MACF1, METTL3, CYB5R3, SCNN1D, HTATSF1, FLT4, SLC8A3, LGALS4, LTBP3, SPIRE2, PAK3, SRRD, EPS15, GEMIN2, APBA1, ANG, TM2D3, RIPOR2, TPX2, DCSTAMP, POLM, HGF, HSPA1B, ELAVL4, CISH, IL17F, C1QTNF3, PDE8B, NFASC, APOM, PSMA5, FUT7, KCNAB1, TGFA, UMOD, GRP, XCL2, TMEM38A, GZMB, CHP2, SPHK2, PHF10, DCAF1, TP73, IL15RA, APOA5, ESR2, GP1BA, NUMB, RHEB, ATP5MGL, ENO1, CD79A, KIAA0319, AHCYL1, ADTRP, CREBRF, GNG5, STK11, GAB2, AIMP1, ARID2, BID, DCT, TKTL1, PKIB, HDAC9, ARAP3, IL18RAP, RXFP2, CYP3A7, MYO1E, NPY5R, FKBP1A, MVP, RYR3, IL27, VTI1A, E2F7, IFNA2, PPM1D, VPS72, ATP13A1, PLCG2, CCNE2, PAICS, RNF2, CENPE, DMTN, FUZ, CYP2F1, UGT2B15, APBA2, CLK1, CAB39, TTI1, CDC14B, DYNC1H1, BIN3, VHL, CD40, MORC3, FER, AIFM1, ATP13A4, SPTBN1, FGF13, MIA3, TXNIP, RPAP2, TMEM176A, FGFR3, CHMP1A, IL27RA, EPHA8, DUT, TRPV1, TSR1, IMPDH1, DOC2B, AKNA, NDUFA10, CYP1B1, DGKG, TMX2, GFI1B, MTNR1B, C1QBP, PLA2G10, SCN10A, CSF3R, SGMS2, PLIN5, SLC2A4, FZD7, TMEM109, TRA2B, IFNL3, SLC38A9, IGSF23, STAC2, CFAP69, EIF2S1, AURKC, ZDHHC15, KDM3B, OR11A1, SQSTM1, ARHGEF5, MMRN1, GCNT2, DUSP10, PTPN22, KIDINS220, CHP1, DAPP1, BPIFA1, SCYL2, AHCYL2, VAMP8, SYCE2, TBX1, HSPD1, GBA3, SORBS1, WEE1, HPSE, SLC15A3, CCL4, SMAD3, SNAP47, PENK, DNAJB4, AQP11, CAPN6, IFT54, MUL1, ELOVL6, C15orf62, PDE6A, KNG1, IP6K3, CDON, GLB1L, GNAT1, RAB10, NPHP1, RCAN1, BICD1, ZC3H12A, BMP1, GBP7, MICA, TESPA1, SEMA6D, TASOR, NCALD, ASPM, BARHL2, PPARGC1B, EIF2B4, CHST10, INSIG1, STXBP1, ADRB2, ARG2, SRC, IWS1, PDPK1, BBS7, ARHGAP28, DHRS7B, STAT3, HNRNPA2B1, RNF4, C3AR1, BLOC1S5, DNAAF4, BCL9L, PSAT1, SUSD4, BLZF1, CABP4, ADAMTS8, PTGES2, FOLR1, JUNB, IFNA14, ANKRD13D, VPS41, AQP2, MZB1, FST, GAPDH, COL6A3, TNFRSF10B, BABAM1, DLL4, EIF2B3, IKBKE, CCL15, CCDC40, EDA2R, RAD51AP1, VAMP7, RILP, MRPL49, FRS2, CXCR2, PRMT5, AVPR2, FBXO5, BAD, FMO2, TNR, BRSK2, DUSP4, NAGPA, RAB27B, BICRA, NOC2L, C4BPB, PDGFB, ECI1, EPHB3, UCP3, P2RY1, ARID4A, SLC1A2, WASF2, ZW10, PLPP6, ITGB3, XKR8, TESMIN, SHOC1, PDE4A, ASAH2B, NUP214, FH, LEP, ERCC8, GRM8, RBP4, MTRES1, PLEKHO1, PLAT, BCL11B, SCP2, SLC45A2, SERPINA9, GATAD2A, HMGB1, PARP1, AXIN1, NOD2, GPR17, NTF3, ARFGEF1, RALB, FBH1, CHST11, CYP2A6, CORO1C, GNA11, NUCKS1, TNFRSF4, PYCARD, H4C16, NLRC3, BDKRB2, KAT2B, NCCRP1, CHMP2B, MAPK7, INHBA, POLD1, RINT1, EME1, SLC29A4, ARL13B, VAMP3, NDUFAF1, ERI3, MT-ND4L, CLCF1, ATXN2L, CATSPERD, AP1M2, CGAS, CLEC4E, NF1, LGALS1, SHB, EFNB3, ANO6, SORT1, GBA2, CDH17, STON1, HAND1, IGF2R, TGFBR2, CP, GABRA5, CES2, FGFBP3, PSMD7, CHST6, SLC44A4, C9, ACSM2B, MAT2A, CNTN6, PAPOLA, DIP2B, SERPINF2, MTURN, SNAP25, CLIC4, FNIP1, BRDT, NUP155, KLC2, AMOTL2, HCN4, HOXA11, GMNN, HRC, NECTIN2, HLA-DRA, TWNK, CAPZA3, ATG7, EMP2, GRAMD4, MED30, MFHAS1, CXCR4, ARPIN, ROBO1, CCR7, NPRL3, CREBL2, CATSPERB, TAOK1, ARL2BP, MAPKAPK2, CYB5R4, ADAMTSL2, PTGIS, ID4, OXTR, CABP5, MALT1, FZD4, DNMT3L, GZF1, HDAC6, NGEF, ARHGEF7, CDKN2A, CACNG4, TFRC, RCL1, SLC30A2, DKKL1, TLK2, KCND2, NCK1, KIF26B, BMI1, CAMK1, CFAP47, HS3ST1, RAB37, MYL11, DTX2, CLDN1, TRAF6, PCK2, CLCN4, TBX20, CAPRIN2, DCTN2, FAM161B, P2RY4, CLCNKB, DYNLRB1, GRIN2B, DCP1B, RGS2, COG8, POLDIP2, HMCES, FMR1, SUZ12, COX7C, MYO18A, VCP, FAM20B, ACSS3, SLC9D1, RXRA, TNNT3, RUVBL2, HAVCR2, EXOC3, AKAP5, APOE, CD209, CARD11, GUCY2F, CREBBP, DOC2A, HDAC1, RPS12, TBX2, AKR1C4, TTC36, TFB1M, ERP29, FFAR3, GFAP, CSAG1, KIFBP, MESP1, G3BP2, C8orf88, LRP1, CIART, BRD7, AMTN, ATIC, ATP6V1B1, CHMP1B, MBOAT7, WNT9B, POLR3GL, FBL, CLEC3B, DNM1L, PDXDC1, EIF2A, CDK16, DNAJB2, DKK1, ATP1A1, FIS1, GNA12, GLUD2, CD28, EDIL3, PLEKHA1, SPAG5, PSEN1, CD276, NEK2, LAT, CTC1, HAND2, TRIM27, GPC2, SMARCC1, CTLA4, PEX14, AGT, SOD1, SLC27A5, CD300LF, AP2A2, P2RX4, ASCL1, THBS1, GOLGA4, MPO, TYW1, PAFAH1B1, OR10H2, HRH1, IHH, CHRM3, DTL, CTTNBP2, ATP5F1E, DDR1, SIDT2, PHB2, TARBP2, EHD4, GNL3, PMAIP1, CD59, MARCHF6, DEPTOR, NPPC, ATG101, ABCG2, RYR1, KLF4, GRIA2, RORA, GPLD1, GDI1, NDUFS5, ELN, ARID5A, GNPNAT1, GOT2, DPP7, FANCI, CELSR2, MAG, ATF4, AGBL4, MAD2L1BP, MT-ND4, AP3M1, MEFV, FLVCR1, MSH6, KIFAP3, ETF1, MNS1, FAM86B1, CDH3, DUSP14, MYH4, SSU72L3, CDK5R1, NDUFB7, APOD, DTWD2, AHR, STX1A, EDN1, NRDE2, APLNR, B4GALT5, MFN2, PDCD1LG2, CD74, DLL1, GLUD1, KHSRP, CD24, CDC42EP1, CATSPER3, NID1, MYO1D, TYROBP, GNAI2, FHOD3, RANBP9, SNAI2, ATP2A2, GARIN1B, ELOVL1, GBP2, COPS3, CYP4F2, AUTS2, ING4, DNAJC9, KLRD1, FZD3, ZBTB17, NCK2, TTC8, SLC25A30, ETV2, PRPF38A, STAR, NDST1, CACNA1A, BTNL2, LBP, MAP4K4, PDE2A, CCL21, SASH3, NXN, IL20, EIF2AK4, ANKH, IL17RC, TRAPPC2B, PRPF40A, EBF2, DPF3, PER1, JMJD7, MLST8, QRICH2, EP400, CNNM4, NPY1R, ATAT1, ASF1B, ADIPOR2, WT1, HLA-DQA1, ADGRG3, PHOX2A, YTHDF2, SLC38A1, KRT9, BECN1, RAB3GAP2, HSPA9, HSP90AA1, NPHP3, RFPL2, AQP9, CD99L2, HSD3B7, CDHR5, SLC25A16, TNPO1, PHF2, NFAT5, CLTCL1, ZDHHC12, CBL, CPT2, AMH, PLCB1, CCN3, ESYT1, RYR2, METTL18, EEF2KMT, HSP90B1, LOXL2, B4GALNT3, DNAJC19, CHRNA7, BSX, B3GLCT, RUBCNL, C1QTNF12, ATP6V1G1, PPP3CA, GAK, ROCK1, USP17L2, CDKN2D, AKAP13, SYT1, CAMK2D, DENND3, CACNA1S, CHKA, TERT, DNAH7, SESN2, APAF1, GRIA3, KCTD6, C2CD3, GMDS, ANGPTL6, SLC35A2, YY1, PRKCB, CLVS2, TAF5, SLC26A9, ATXN10, NKX2-6, GLMN, TM4SF1, COL27A1, DCXR, IL4I1, IMMT, PXK, MAX, USP17L24, MC3R, AGPAT2, ALDH3B1, SMARCD3, CCN5, HBB, FANCD2, ANO9, ETV4, KCNJ12, MDK, PCDHB6, ATAD5, GLRX, POLG, DRD1, TNF, BCL6, GLRB, NSUN3, ACAD9, RRM2B, PELP1, LDLRAP1, SKI, HAUS6, SLC25A27, CXCL13, AKIRIN2, CEP19, EIF4G2, NLRP12, AXIN2, TAS2R46, RAB7B, SMDT1, ERCC1, REEP6, AJAP1, GPX1, DNAJB7, NDUFC1, INTS9, ASB10, GPRASP3, MAPK8, ITGB1BP1, B3GNT6, HMX3, HOXA7, ASIC1, PCDH8, BRCA1, ZFYVE1, JAK2, DDX27, CAMK2N2, VIM, NUP188, KRT31, RPL12, DLG4, PEX11A, CX3CL1, DDX3X, PAPPA2, TMPRSS12, DAB1, ANKRD50, WNT2, TSKU, NUDT19, CAV1, GCDH, KIF5C, TRIM31, FGFR2, KCNJ2, MIF, MMP12, PPP1R2, MGAM, LMAN1, ERC1, FOXO1, LIN28B, CAMK1D, SLC12A4, EFNA1, ARHGAP35, VASN, MAP1A, MAP2K5, ATG16L2, HNRNPA1L2, BRAF, ADRA2A, ADCY1, ATP1A4, ATP5PO, ENTR1, CDC42SE2, UNC13A, CKAP5, ALDH3B2, CDK1, HNRNPD, HSD17B2, HSPA5, DAB2IP, IFNA21, TRIM44, KCNH2, CLDN16, STING1, SLC2A1, MICALL1, CLC, FPR2, ANAPC4, HNRNPU, HOXA10, PLA2G4F, RDX, CD36, ANAPC16, CYP4F11, STX2, HOXC11, MRPL54, DDX21, KMT5B, CPEB1, TRDN, CHRNB1, BAAT, C1QA, CCL24, CDC20, H3-3A, OR5AN1, CXCL10, DGAT1, KCNA1, CDKN1B, GPS2, TFAP2A, OCIAD1, WNT7A, SRSF12, CCL14, BRCC3, EEF2K, NOS3, PARK7, PRKG1, SNCA, RND1, OMA1, ATP2B1, SPACA9, PRAM1, BOK, MARVELD2, FZD9, IFNG, APBA3, PDIA3, CIDEA, ROCK2, EN2, CDK10, CST7, PARD6B, SERINC5, COMP, SCPEP1, SCN3A, NFE2L2, PPIL4, WNT5A, STAP1, TAF12, PTPN2, TTC21B, SMAD6, KL, CELA2A, ARMC9, BLOC1S4, CD44, BANK1, MC1R, BATF3, ANK2, ARAF, COL4A4, ALDH4A1, EFEMP2, TPR, CSNK2A1, MTMR4, HSPA4L, AFG3L2, FOXP3, CAPN10, NRCAM, ATRIP, PIK3R4, CCT5, STARD4, PRL, KLHL22, CRYGB, SLC6A8, CD80, DENND1B, TESK1, CRADD, SLC25A13, PIDD1, PDE7B, SPNS2, GLTP, IL6, AURKA, MYZAP, SHANK3, CBFB, CARMIL1, PABPN1L, PRDX6, NR4A3, KARS1, CDK5RAP3, CRYZL2P-SEC16B, ADGRG5, CENPU, SCN4B, HAT1, CAVIN3, SPC24, CST4, GLA, OGDH, HMOX1, SLC35B1, CDC14C, PTN, BMPR1A, F2RL2, EIF2S2, CD2, DUSP1, FYN, TAMALIN, ALOX15, PLA2G4B, CXCL9, MAN2A1, STX17, BMPR1B, ARHGAP23, RPGRIP1, FOXK2, ADORA3, SLC9B2, MED16, SEC13, BMP2, BTK, CEP97, SPN, GTF2A2, NOLC1, TGFBR3, ID3, GAR1, CPTP, BANP, LRRK2, KDELR1, AFMID, SLC11A2, MMP13, NSFL1C, ARPC3, SACS, GHRL, ARHGAP19, LCN1, DDX60L, ALOX5, SERPINB3, ASB2, AXL, NOP9, MGARP, TGFB3, AKT1S1, CLN3, HELB, AREG, WWC3, MAPT, GABRR3, EDNRB, PDE12, EXOSC6, ERVFRD-1, JADE1, MTMR3, MECP2, DSCAM, RASA1, TTLL13, CEP63, GPR27, CCL13, ARHGEF4, SENP5, APEX1, SHISA6, FGR, FASLG, HOXA9, ELAVL1
